Gene lists read by software from the paper's tables and supplementary files (Rummagene). Names were converted to human gene symbols, whatever the organism studied; row order is not kept.

Genes (5): EDNRB MITF PAX3 SNAI2 SOX10
Column: mmr-17-01-0172.nxml--Gene
Caption: MITF-M isoform (NM_000248.2), SOX10 (NM_006941.3), and SNAI2 (NM_003068.3) and EDNRB (NM_001201397.1) genes. The primers (**Table III**)  Amplification and sequencing primersPAX3MITFSOX10EDNRBSNAI2

Paper: PMC5780116
